Paper: PMC11830216
Source: Rummagene, which extracts columns of genes from supplementary tables. Genes are given as human symbols even where the study used another organism, and not in the table's order.

Column: 12885_2025_13658_MOESM1_ESM.xlsx-Table_S2-Supplementary_Table_S2_Genes_lists_of_13_pattern_of_programmed_cell_death
Genes (568): MAGEA3, UBE4B, AVP, HYOU1, IFNB1, HYAL2, SGMS1, PSME3, MSH6, PRKN, UBB, FAF1, DAPL1, BOK, LTBR, PAWR, PLEKHF1, BRSK2, PLAUR, SGPP1, NDUFS3, TXNDC12, CRADD, BMPR1B, TIMP3, EDA2R, MELK, AKT1, TRAP1, CD70, ZNF385A, BCL10, INS, RIPK1, RPS6KB1, SGPL1, ERP29, NKX3-1, BCL2L11, IFI27L1, CASP2, HGF, ATP5IF1, FYN, MSH2, STRADB, MARCHF7, PDCD10, P2RX7, RPS3, IFI6, ERN2, CTH, PF4, CX3CL1, FBH1, SFN, TRAF2, PTH, PPM1F, TNFSF10, TIMM50, SHISA5, HRAS, DNM1L, RPS7, BCAP31, DIABLO, BMF, PHLDA3, FIS1, DYRK2, IGF1, ICAM1, FGB, ING5, ZNF205, NOX1, NLE1, CUL5, TMC8, ATF3, FGF10, SH3RF1, TRIM39, ANXA6, RFFL, STK24, PPP2R1B, DDX47, HTRA2, CUL1, PCGF2, WNT4, E2F1, CUL3, FEM1B, FGG, SENP1, SERINC3, ENO1, PRKCD, PRODH, PPP1R13B, BLOC1S2, BTK, PTTG1IP, MPV17L, PAK5, BNIP3, URI1, MAPK8IP2, SIAH1, ITPR1, DELE1, ZNF385B, MAPK8IP1, NME5, GHITM, KRT8, TMEM14A, FASLG, FNIP2, KRT18, RTKN2, RPL26, IFI16, RIPK3, BNIP3L, PERP, SFRP2, UBQLN1, YWHAB, CASP8AP2, PPP3R1, LRRK2, CREB3, NFATC4, NBN, GFRAL, AGT, RNF34, WWOX, TAF9B, CRH, DDIT4, YWHAZ, ARHGEF2, DBH, PRKDC, CASP4, GZMB, TNFRSF10A, FGFR3, RB1CC1, TPT1, TRIAP1, CLU, NOG, PTGIS, ITGAM, PYCARD, CD14, SNW1, JUN, PSEN1, FGA, DEDD, POLB, USP47, GDNF, ACVR1, PTPN1, LGALS12, MNT, TGFB2, HMOX1, MSX1, PPIF, ZSWIM2, BAG6, BCL2L12, TNFRSF1A, TRADD, STK4, CASP12, SORT1, CASP8, MOAP1, CASP5, TRIB3, BCL2, AIFM1, TICAM2, NHERF1, SRPX, TP53BP2, HMGB2, BRCA1, MLH1, BDNF, BID, CASP9, SFRP1, GRINA, ITGAV, ADORA1, TYROBP, ZDHHC3, GGCT, SIVA1, RET, AGTR2, FASTK, DIDO1, CD24, APAF1, ING2, S100A9, TCF7L2, RB1, PTPMT1, YWHAH, COL2A1, GSKIP, APPL1, CYP1B1, CD74, YWHAG, ZNF622, PRELID1, PPIA, CD27, CSNK2A2, NGFR, TNFRSF25, BCL2L2, MAP2K5, FXN, IFNG, INHBA, SLC35F6, DAP3, AR, G0S2, GPER1, EYA2, SELENOK, SHH, CHCHD10, ERN1, RBCK1, CUL2, IL2, HINT1, EYA4, SIRT1, ACVR1B, E2F2, KITLG, NOC2L, IL4, KDM1A, PIK3R1, TERT, CD38, HSPB1, BCL2L1, ERCC6, NACC2, PML, AATF, CSNK2A1, NDUFA13, SYVN1, GSDME, BCLAF1, GSTP1, TAF9, CRIP1, BCL2L10, POU4F2, ASAH2, CTTN, SCG2, BIRC6, PARK7, RAF1, CUL4A, PLAGL2, PELI3, RELA, FSTL1, NUPR1, FHIT, YWHAQ, POU4F1, TNFRSF12A, DAPK1, ATF4, HIPK1, EYA1, HSPA1A, MLLT11, GPX1, HIP1, MYBBP1A, COA8, CIDEB, IVNS1ABP, STK11, CD44, PARP1, SST, TRAF7, NFE2L2, TM2D1, DAXX, CAAP1, PDCD5, SSTR3, GABARAP, CCAR2, RNF183, FADD, ELL3, RHOT2, TNFRSF10B, TNFRSF10C, TGFBR1, CSF2, PMAIP1, MIF, NOS3, DDIT3, DDIAS, MUL1, ITM2C, S100A8, PRKCA, CD3E, CFLAR, ATP2A3, P4HB, FAM162A, XBP1, CASP1, MAPK8, IL7, DNAJC10, IL33, SCN2A, FBXW7, STYXL1, NMT1, BCL2A1, PINK1, SP100, TPD52L1, DNAJA1, SLC25A5, FAIM2, CAV1, PPP1CA, MUC1, PTEN, JMY, GNAI3, TLR3, DCC, ARRB2, NONO, USP28, SERPINE1, SNAI2, TP63, GSK3A, INCA1, MAPK9, WDR35, DEDD2, HDAC1, EPO, BECN1, TLR4, EIF2AK3, PDIA3, PDCD6, IKBKE, PIAS4, UMOD, BAK1, CYLD, RPL11, IFI27, MFF, BAG3, CD28, RNF186, IFI27L2, HRK, IL20RA, RTL10, STK3, UBE2K, TNF, HSPA1B, RRP8, PDK1, NCK2, DAP, TP53, DAPK2, BAD, LY96, DDX3X, CX3CR1, PIDD1, SFPQ, SEPTIN4, PDPK1, TFDP2, TNFSF12, HIP1R, TOPORS, SKIL, BCL3, LCK, TMEM109, MKNK2, PRDX2, GNAI2, FAIM, ABL1, HTT, TNFRSF1B, SELENOS, DAB2IP, FIGNL1, UNC5B, PHIP, SIAH2, QARS1, BAX, BCL2L14, AEN, DPF2, SOD2, P2RX4, MAZ, BBC3, ACAA2, THBS1, ZC3HC1, FAS, LGALS3, VDAC2, PRKRA, SCRT2, BAG5, HIC1, EYA3, HNRNPK, CXCL12, PSMD10, MDM2, TRIM32, NCK1, IL1A, RPS27L, PDK2, NOL3, CDIP1, CIB1, PAK2, NANOS3, CHEK2, PEA15, DDX5, TP73, CEBPB, HIPK2, HERPUD1, STK25, CD5, PPP3CC, UACA, SOD1, CREB3L1, PDX1, CDKN2D, CHAC1, TNFAIP3, YAP1, BMP5, VNN1, TFDP1, BRCA2, BIK, TMEM102, PPARD, GSK3B, STX4, ARMC10, EPHA2, ARL6IP5, ITPRIP, ERO1A, IL19, ACKR3, MCL1, PTPRC, MMP9, YWHAE, CTSC, PIH1D1, CCK, CASP10, ERBB3, SNAI1, TMBIM6, ZMYND11, IL6R, NGF, PLSCR3, RNF41, PARP2, TMEM117, PPP1R15A, JAK2, TMEM161A, HIF1A, YBX3, TRAF1, PTPN2, TICAM1, CASP3, GATA1, TMBIM1, FZD9, MAPK7, MAP3K5, EP300, FGFR1, ATM, GCLM, TFPT, ITGA6, NR4A2, BMP4, OPA1, SMAD3, INHBB, BDKRB2, TGFB1, MAEL, CTNNA1, IL1B, SRC, RACK1, CDKN1A, MADD, ATP2A1, RHOT1, DEPTOR, IL12A, DAPK3, GATA4

Column: 12885_2025_13658_MOESM1_ESM.xlsx-Table_S2-Unnamed_1
Genes (51): CASP1, BAX, ELANE, CASP6, GSDMC, NOD2, GZMB, CHMP4B, BAK1, IL1B, NLRC4, CHMP2B, NOD1, HMGB1, CASP3, CHMP6, AIM2, TNF, CASP5, PYCARD, PJVK, CASP8, GSDMD, NLRP3, CHMP4C, CYCS, CHMP2A, NLRP1, IRF1, IL6, IL18, CASP9, CHMP3, NLRP6, TP63, GSDME, CASP4, CHMP7, SCAF11, NLRP2, GSDMA, CHMP4A, GPX4, PLCG1, NLRP7, IL1A, TIRAP, TP53, PRKACA, IRF2, GSDMB

Column: 12885_2025_13658_MOESM1_ESM.xlsx-Table_S2-Unnamed_2
Genes (248): ALOX12B, BAP1, CD82, GSTZ1, SESN2, SAT1, IDH1, FTL, HMGB1, PEBP1, PML, ABHD12, TRIB2, CGAS, PIR, G6PD, CDKN1A, ATF2, ATG7, ANO6, PEX2, HMOX1, IDH2, IFNG, TF, SLC7A11, CBS, FZD7, LONP1, KDM3B, BCAT2, CHMP6, KDM4A, SRC, ACSF2, PDSS2, EZH2, TFAM, FH, FXN, PEX12, DPP4, SLC11A2, USP11, PROM2, YAP1, TP63, PANX1, ZEB1, FABP4, TLR4, CAV1, TYRO3, CYGB, SNCA, YTHDC2, VDAC2, RRM2, SREBF2, RARRES2, LAMP2, PARK7, PLA2G6, KDM5A, TMBIM4, BMAL1, SLC40A1, METTL14, NCOA4, GPX4, STING1, TFAP2A, ALOX12, DDR2, ETV4, CDH1, DECR1, PTPN6, TRIM26, GALNT14, SLC25A28, PTPN18, ELAVL1, PAQR3, OTUB1, ZFP36, CISD2, SLC1A5, ARF6, STK11, YY1AP1, EGLN2, MEF2C, KEAP1, RBMS1, ELOVL5, SUV39H1, FTMT, AR, PGD, CDO1, IREB2, USP35, PIEZO1, ABCC5, MTDH, MDM4, PHKG2, IL6, PDK4, HIF1A, CISD3, DLD, PPARA, KDM5C, CHMP5, FBXW7, LCN2, ALOX5, MAPK3, RB1, AIFM2, CA9, TGFBR1, PEDS1, ATM, MUC1, SMPD1, PANX2, NEDD4, MT1G, HSPA5, EGFR, HSPB1, GSK3B, ABCC1, PEX3, ACSL3, ACVR1B, GDF15, BRD7, AKR1C1, SLC39A7, MIOX, MPC1, KLF2, CAMKK2, MDM2, ATP5MC3, NUPR1, TFRC, ACO1, CDKN2A, GJA1, NOX4, MICU1, CCDC6, ATF4, ISCU, AKR1C3, FADS1, ACSL4, LIFR, SOCS1, IL1B, FTH1, SMG9, CISD1, ALOX15, ALOXE3, NF2, ECH1, TNFAIP3, KLHDC3, MYCN, TP53, DHODH, BECN1, MGST1, AGPS, EMC2, TRIM46, SIRT6, TSC1, PEX10, QSOX1, PRKAA2, CPEB1, PRKCA, NFS1, MAPK8, NEDD4L, STAT3, CARS1, PTGS2, SLC16A1, PRKAA1, GOT1, NQO1, KIF20A, POR, GCLC, CHAC1, CP, RPL8, COPZ1, ADAM23, BEX1, SIAH2, ATG5, MAPK1, FADS2, MIB1, ALOX15B, SIRT3, TAFAZZIN, KDM6B, HSF1, SIRT1, ACSL1, HDDC3, SOX2, VCP, CDC25A, NFE2L2, GSTM1, MTF1, HELLS, CYB5R1, GCH1, SCD, WWTR1, PRDX6, AKR1C2, CD44, CS, CIRBP, SRSF9, SREBF1, DNAJB6, CLTRN, BRD4, SQSTM1, MYB, GLRX5, FAR1, HCAR1, ATF3

Column: 12885_2025_13658_MOESM1_ESM.xlsx-Table_S2-Unnamed_3
Genes (365): KDR, LAMTOR3, LAMTOR4, UBA5, HTRA2, ELAPOR1, DAPK1, PIK3C3, HSPB1, MT3, PTPN22, ADRB2, LGALS8, CHMP4A, PARK7, TP53, ATG101, ROCK1, HMGB1, TRIM65, RASIP1, TRIM34, PRKAA1, LEPR, TLK2, FOXO3, SIRT2, PIK3R2, ULK1, BOK, TRIM5, ZKSCAN3, MTMR8, MAP3K7, DDIT3, WDR6, PSAP, PRKD1, TMEM150B, VPS13D, CALCOCO2, FLCN, TP53INP2, DAP, LAMP3, IFI16, FTH1, RUFY4, NOD1, RHEB, IL10, ATG14, FOXK2, PRKACA, SVIP, KAT8, SUPT5H, MTCL2, MTM1, RUBCN, PRKAB1, LRRK2, PLK3, SPTLC2, NPRL2, HIF1A, WAC, IFNG, TRIM22, VPS35, KLHL22, GSK3B, PIP4K2C, STING1, TMEM59, MFSD8, FYCO1, AUP1, NOD2, TAB3, TBC1D14, PRKAG3, NUPR1, ERN1, CTTN, TP53INP1, USP10, LAMP2, OPTN, RMC1, ACER2, STAT3, LARP1, CTSA, SQSTM1, ATP6V1H, GBA1, CDK5, FTL, MID2, ABL1, NCOA4, PRKAB2, MTCL3, HGF, KAT5, GSK3A, VPS26B, TSC2, SMCR8, SESN2, MAP1LC3C, CASP1, VPS13C, ATP6V0E2, CPTP, ATP6V1B2, RB1CC1, SNCA, DRAM2, RAB8A, EXOC1, ATG2B, GPR137B, USP36, WDR24, TSPO, UCHL1, KLHL3, GPSM1, MET, PRKAG2, PINK1, ITPR1, OSBPL7, HDAC6, SREBF2, ATP6V0A2, RAB7A, DEPP1, ATG2A, NRBP2, MAPK15, GFAP, IL10RA, ZMPSTE24, CDC37, CASP3, FBXL2, CLEC16A, WASHC1, BCL2L11, TBK1, MTOR, ADRA1A, EIF4G1, SREBF1, ATP6V1D, GNAI3, SH3GLB1, RRAGA, ATP13A2, UFC1, MAPK8, TRIM21, CLN3, EPM2A, ATP6V0B, SESN3, RAB39B, DAPK2, VDAC1, MEFV, CHMP4B, SEC22B, NEDD4, ATP6V1C2, DHRSX, MLST8, LZTS1, ATG7, ATP6V1A, SMG1, KIF25, MFN2, NLRP6, ATP6V1B1, TSC1, HSPB8, PAFAH1B2, ATP6V1C1, RIPK2, TRIM38, EIF4G2, TAB2, SCFD1, RRAGC, SH3BP4, LEP, ORMDL3, SESN1, CISD2, UBQLN4, ATP6V0D2, QSOX1, USP13, MTMR3, MAPK3, CSNK2A2, CAPNS1, RAB3GAP1, PHB2, EIF2AK4, IKBKG, TPCN2, SNX6, TRIM27, TMEM39A, MTMR4, SIRT1, PIK3CB, DAPK3, EEF1A1, ATG5, ATP6V1G2, PYCARD, TICAM1, ZC3H12A, ATP6V0A1, TREM2, TOMM7, PIK3C2A, WDFY3, WIPI2, UFM1, AMBRA1, PIP4K2A, SLC38A9, LAMTOR2, TRIML1, DNM1L, HUWE1, TPCN1, ATF6, TRIM68, ATM, TRIB3, RALB, BAG3, RRAGB, UBQLN2, EP300, LRSAM1, STUB1, HERC1, EXOC4, LAMP1, UVRAG, LACRT, PRKAG1, ABL2, FOXK1, WDR81, SNRNP70, RNF41, HMOX1, TMEM150A, GATA4, KDM4A, EXOC8, KEAP1, HTR2B, TEX264, DDRGK1, TRIM6, GAPDH, MAPT, ATP6V1E2, MTDH, BCL2, MTMR9, C9orf72, VPS26A, RETREG1, STBD1, GOLGA2, TIGAR, FEZ2, SNX5, BNIP3, PHF23, FEZ1, AKT1, USP30, NPC1, EXOC7, ATP6V0D1, CAPN1, DRAM1, ATG13, DEPDC5, MCL1, LAMTOR1, SPTLC1, SNX32, ATP6V1G1, RAB3GAP2, SCOC, BAD, RETREG3, IRGM, HSP90AA1, POLDIP2, BECN1, UFL1, FZD5, USP33, PLK2, ATP6V0C, RNF152, FOXO1, TFEB, FBXW7, TMEM150C, RRAGD, ATP6V0E1, DCN, PJVK, BMF, RPTOR, IL4, PIK3CA, PRKN, ERCC4, TBC1D25, BNIP3L, TMEM39B, PRKAA2, TRIM13, MAP1LC3A, SYNPO2, FBXO7, PIM2, MAP1LC3B, PLEKHF1, ATP6V1E1, HAX1, HTT, EEF1A2, PIP4K2B, HSPA8, TRIM8, STK11, WDR41, CDK5R1, TRIM14, CAMKK2, LAMTOR5, DAPL1, TRIML2, RNF5, MTCL1, UBQLN1, CLU, GPR137

Column: 12885_2025_13658_MOESM1_ESM.xlsx-Table_S2-Unnamed_4
Genes (94): RIPK1, IFNAR1, TRAF2, VDAC3, TLR4, TNFRSF10A, CHMP4A, CHMP1A, FADD, PLA2G4A, JAK1, VDAC1, TRPM7, IRF9, RNF31, HSP90AA1, HMGB1, MLKL, CHMP5, USP21, STAT6, IL33, STAT5B, FAS, CYBB, STAT4, PARP1, RBCK1, CFLAR, IFNAR2, TLR3, CAPN2, CHMP7, IL1A, CHMP4B, XIAP, BID, JAK3, CASP1, BIRC3, BCL2, PGAM5, STAT1, CASP8, FASLG, CHMP2A, IFNGR2, SPATA2, TNFAIP3, TNFRSF1A, VPS4A, STAT2, NLRP3, AIFM1, FAF1, IFNB1, RIPK3, CHMP4C, TYK2, EIF2AK2, IFNGR1, STAT3, TNFSF10, CAPN1, TRAF5, CAMK2B, BAX, IL1B, ZBP1, MAPK8, TICAM1, FTL, SMPD1, CHMP2B, DNM1L, GLUD2, PYCARD, STAT5A, PPIA, SHARPIN, TRADD, BIRC2, VDAC2, PPID, ALOX15, CYLD, SQSTM1, GLUD1, TNF, CHMP6, JAK2, TNFRSF10B, IFNG, FTH1

Column: 12885_2025_13658_MOESM1_ESM.xlsx-Table_S2-Unnamed_5
Genes (27): GLRX5, LIAS, LIPT1, PDHA1, NTHL1, ELP3, FDX1, ISCA2, DNA2, ETFDH, RTEL1, MTF1, ATP7B, CISD1, DLD, PPAT, SLC31A1, CDKN2A, PDHB, POLD1, ATP7A, HSPA1A, GLS, DLAT, POLE, HSPA1B, CDK5RAP1

Column: 12885_2025_13658_MOESM1_ESM.xlsx-Table_S2-Unnamed_6
Genes (6): HSPA1A, RNF146, AIFM1, OGG1, MIF, ADPRS

Column: 12885_2025_13658_MOESM1_ESM.xlsx-Table_S2-Unnamed_7
Genes (12): CDC42, UVRAG, CTNNA1, CDH1, RHOA, MYH14, ATG7, ATG5, RUBCN, BECN1, RNF146, CYBB

Column: 12885_2025_13658_MOESM1_ESM.xlsx-Table_S2-Unnamed_8
Genes (7): ELANE, MIA, PADI4, MPO, MMP1, CAMP, SLC8A1

Column: 12885_2025_13658_MOESM1_ESM.xlsx-Table_S2-Unnamed_9
Genes (219): ATP6V0D1, PDPK1, CLTB, DEF8, PIP4K2B, NR4A3, CD300A, AP1S2, NPC2, HGSNAT, CTSC, LAPTM4B, AP1S3, GUSB, LAMTOR1, CTSF, LAT, PIP4K2A, ATP6V0C, NAGA, IL13, PIP4P1, CLTC, SNX16, TMEM106B, VPS33B, PTGDR, AP3M2, LAMP1, SGSH, MAP6, GGA1, RUBCNL, CTSD, MILR1, GM2A, PLEKHM1, PLEKHM2, HEXA, NPC1, RAB7A, CLN5, HSPA8, GALC, ACP2, AP3M1, SNX4, AP3S2, CD68, MANBA, ARF1, NCOA4, AP1M1, M6PR, BLOC1S1, SORT1, AP1B1, LRRK2, ARL8B, CLTA, FTH1, RAB3A, TCIRG1, IL13RA2, HPS6, ATP6AP1, SNAPIN, ENTPD4, MRGPRX2, SLC11A2, CLTCL1, MAP1LC3A, SLC11A1, FTL, ABCB9, GGA2, NEU1, IDS, AP1S1, GGA3, CTNS, CPLX2, GAA, PIK3C3, FES, SPAG9, FUCA1, TPP1, AP3B1, FLCN, CTSH, KXD1, CTSS, GNS, GLA, ATP13A2, CTSB, FGR, LAMP2, ASAH1, ADGRE2, AP1M2, CTSE, AP4M1, PIK3CD, ATP6V0A4, PLA2G15, VAMP7, VAMP8, CLN3, ATP6V0B, CD164, CLNK, LAMP3, AP1G1, SCARB2, CTSL, UNC13D, GLB1, MT3, PLA2G3, CHGA, LAT2, KIF1B, BTK, AGA, ZFYVE16, GALNS, HEXB, AP3B2, CTSW, MAN2B1, PTGDS, BORCS6, GAB2, AP3S1, SNAP23, RAB34, CTSA, SPHK2, NAGLU, NAPSA, ACP5, FERRY3, LYN, PPT1, CBL, FOXF1, AP3D1, CTSK, ATP6V0A1, CTSO, CTSV, SORL1, LAPTM5, GATA2, MCOLN1, SUMF1, AP4B1, DNASE2, NDEL1, NAGPA, CD63, SYTL4, AP4S1, KIT, GNPTAB, IGF2R, IL4R, S100A13, LGMN, ARSA, PSAP, VPS33A, IDUA, SQSTM1, HMOX1, CTSG, LGALS9, LAPTM4A, STXBP1, HGS, NEDD4, HYAL1, IL4, ATP6V1H, CLU, PPT2, BORCS5, CD84, ATP10B, ARSB, RAC2, AP4E1, ATP6V0A2, SLC17A5, SMPD1, GBA1, VPS4A, TFEB, FER, DNASE2B, LIPA, ABCA2, PSAPL1, TSLIG3A, STXBP2, ATP6V0D2, MFSD8, CTSZ, PIK3CG, SYK, BLOC1S2, MYH9, HDAC6, BLK, GNPTG, ARSG, GCC2

Column: 12885_2025_13658_MOESM1_ESM.xlsx-Table_S2-Unnamed_10
Genes (6): IKBKB, RELA, NFKB1, CHUK, IKBKG, CA9

Column: 12885_2025_13658_MOESM1_ESM.xlsx-Table_S2-Unnamed_12
Genes (24): NDUFS1, FLNA, DSTN, NCKAP1, CD2AP, ACTN4, INF2, SLC3A2, OXSM, SLC7A11, MYL6, PDLIM1, ACTB, LRPPRC, MYH9, RPN1, TLN1, MYH10, NUBPL, IQGAP1, NDUFA11, GYS1, CAPZB, FLNB

Column: 12885_2025_13658_MOESM1_ESM.xlsx-Table_S5-Supplementary_Table_S5_Univariate_Cox_analyses_of_prognostic_PCD_genes_in_TCGA-AML_n_39
Genes (39): GLUD1, MEF2C, ACSF2, PDLIM1, CCDC6, KEAP1, IDH1, PARP1, CASP6, PIK3CA, CASP2, PLA2G15, MYB, BTK, ARL6IP5, CS, RNF41, VPS13C, PRKAG2, BCL2, SREBF2, INF2, ACVR1, PHIP, USP13, MIB1, SIAH1, HGF, PRKRA, PANX1, ACTN4, HINT1, URI1, SMAD3, LIPA, KIT, MANBA, FAIM, AP1S3
